Paper: PMC8710474
Gene lists read by software from the paper's tables and supplementary files (Rummagene). Names were converted to human gene symbols, whatever the organism studied; row order is not kept.

Column: Table_1.xlsx-Sheet1-gene
Caption: to either G1/S or G2/M gene set. The curated gene set is available in **Supplementary Table 1**  Click here for additional data file
Genes (258): ADAMTS1, ADGRE5, ADGRG6, AHI1, AMD1, ANLN, ANP32E, ARHGAP11A, ARHGAP19, ARHGEF39, ARL6IP1, ASF1B, ASPM, ATAD2, ATF7IP, AURKA, AURKB, BAG3, BARD1, BBX, BIRC3, BIRC5, BLM, BRCA1, BRD8, BTG1, BUB1, BUB1B, BUB3, CASP2, CASP6, CASP8AP2, CCN2, CCNA2, CCNB1, CCNB2, CCNE1, CCNE2, CCNF, CDC20, CDC25A, CDC25B, CDC25C, CDC27, CDC6, CDCA2, CDCA3, CDCA7, CDCA8, CDKN1B, CDKN2D, CDKN3, CDR2, CEMIP, CENPA, CENPE, CENPF, CENPU, CEP55, CEP70, CHAF1A, CHAF1B, CIT, CKAP2, CKAP2L, CKAP5, CKS1B, CKS2, CLK4, CLSPN, CNNM3, CTNND1, CTPS1, DCLRE1C, DDX10, DEPDC1, DEPDC1B, DHFR, DNAJA1, DNAJB1, DNAJB6, DNAJC3, DONSON, DTL, DZIP3, E2F1, E2F2, E2F5, E2F7, E2F8, ECT2, EFHC1, EIF4E, ESPL1, EXO1, FBXO32, FBXO5, FEN1, FZR1, GAS2L3, GATA2, GINS2, GLI3, GOT1, GPSM2, GTSE1, H1-0, H2AC17, H2AC25, H2AC6, H2AX, H2BC21, H4C2, H4C3, HELLS, HMG20B, HMGB2, HMGB3, HMGCR, HMMR, HSPA1A, HSPA1L, HSPB8, IFIT1, IFIT2, INSR, IVNS1ABP, JADE2, JPT1, JUNB, KIAA0586, KIF11, KIF14, KIF18A, KIF20A, KIF22, KIF23, KIF2C, KIF4A, KIFC1, KLF6, KLF9, KMT5B, KNSTRN, KPNA2, LARP1, LBR, LDLR, LIPH, LMNB1, MAD2L1, MAN1A2, MCM10, MCM2, MCM3, MCM4, MCM5, MCM6, METTL4, MKI67, MKNK2, MSH2, MSH6, NCOA3, NDC80, NDE1, NEDD9, NEIL3, NEK2, NFE2L2, NFIA, NFYB, NIPBL, NOTCH2, NPAT, NUF2, NUP35, NUP37, NUP98, NUSAP1, OIP5, OLR1, PASK, PBK, PCF11, PCLAF, PCNA, PIF1, PIMREG, PITPNC1, PKMYT1, PLCXD1, PLK1, POLD3, PRC1, PRIM1, PSRC1, PTP4A1, PTTG1, RACGAP1, RAD51, RAD54L, RANGAP1, RBBP8, RCOR1, RFC2, RFC4, RNF26, RRM2, RSBN1, RUNX1, SACK1D, SAP30, SAXO6, SDC1, SFPQ, SGO2, SHCBP1, SLBP, SLC25A27, SLC38A2, SLC7A11, SLCO4A1, SMIM14, SMTN, SNAPC1, SP1, SPAG5, STK17B, TACC3, TBC1D31, TCF19, TGIF1, TLE3, TM4SF1, TMEM243, TNS2, TOP2A, TPX2, TREX1, TRIM45, TROAP, TTK, TUBD1, UBE2C, UBE2S, UNG, VANGL1, WEE1, WSB1, ZBTB14, ZMYM1, ZMYND19, ZNF165, ZNF207, ZNF217, ZNF267, ZNFX1
